Paper: PMC7456912
Source: Rummagene, which extracts columns of genes from supplementary tables. Genes are given as human symbols even where the study used another organism, and not in the table's order.

Column: Table_1.xlsx-Sheet1-Unnamed_1
Caption: the MSigDB database of the Broad Institute (Subramanian et al., 2005) (see Additional File: **Table S1**)  Eight DNA damage repair (DDR) pathway gene sets. BER, base excision repair; DSB, double-strand break repair; FA, Fanconi anemia; HR, homologous recombination; MMR, mismatch repair; NER, nucleotide excision repair; NHEJ, non-homologous end-joining; SSB, single-stranded DNA binding  Click here for additional data file
Genes (19): MBD4 OGG1 LIG3 APEX1 CCNO NTHL1 MPG POLD3 PCNA POLD4 TDG POLD1 MUTYH XRCC1 POLB LIG1 SMUG1 POLD2 FEN1

Column: Table_1.xlsx-Sheet1-Unnamed_2
Genes (22): H2AX RPA1 RPA2 TDP1 XRCC5 RPA3 NBN BRCA2 TP53BP1 MDC1 XRCC6 RAD51 LIG1 MRE11 BRCA1 RAD52 ATM XRCC4 BRIP1 PRKDC LIG4 RAD50

Column: Table_1.xlsx-Sheet1-Unnamed_3
Genes (21): FANCM FANCD2 FAAP24 RPS27A USP1 FANCL FAAP100 ATM FANCA ATR FANCG UBE2T ZBTB32 FANCE PALB2 UBA52 FANCF BRCA1 FANCC FANCB BRCA2

Column: Table_1.xlsx-Sheet1-Unnamed_4
Genes (34): SSBP1 LIG1 RAD51C TOP3B RAD54B BRIP1 TP53BP1 TOP3A MDC1 RAD51D XRCC2 POLD2 EME1 XRCC3 RPA2 ATM RPA1 RAD54L RAD51B BLM RAD51 BRCA2 POLD4 RPA4 RAD50 POLD1 MUS81 POLD3 RPA3 H2AX RAD52 MRE11 NBN BRCA1

Column: Table_1.xlsx-Sheet1-Unnamed_5
Genes (23): MSH6 MSH2 POLD2 RFC4 RPA3 RPA4 PCNA PMS2 SSBP1 RFC3 RPA2 POLD1 RFC5 EXO1 POLD4 RFC2 MLH1 LIG1 RPA1 MLH3 POLD3 MSH3 RFC1

Column: Table_1.xlsx-Sheet1-Unnamed_6
Genes (48): ERCC4 ERCC3 POLR2E POLR2C XPA RFC4 MNAT1 RAD23B POLE2 POLD1 ERCC1 POLR2I ERCC2 TCEA1 DDB2 RFC3 GTF2H1 POLD2 RPA3 POLR2K ERCC8 POLR2L GTF2H3 POLR2B PCNA POLR2D POLD4 RFC2 POLR2A POLE ERCC5 POLR2G RPA1 POLR2F LIG1 XPC ERCC6 RFC5 CDK7 GTF2H4 POLR2J POLD3 POLR2H CCNH RPA2 GTF2H2 XAB2 DDB1

Column: Table_1.xlsx-Sheet1-Unnamed_7
Genes (13): POLM DCLRE1C MRE11 POLL PRKDC NHEJ1 XRCC6 RAD50 XRCC5 XRCC4 LIG4 DNTT FEN1

Column: Table_1.xlsx-Sheet1-Unnamed_8
Genes (34): RBMS1 ERCC4 XPC TP53 FUBP1 RPA1 PURB RAD23B RAD51AP1 RPA3 ERCC1 HNRNPA1 HMGB2 IGHMBP2 POT1 TERF2 TERF2IP WBP11 ERCC5 YBX1 RAD51 HNRNPDL MSH2 TREX1 MLH1 PCBP1 HNRNPA2B1 RAD23A SUB1 RPA2 RPA4 PURA MSH3 PMS2

Column: Table_1.xlsx-Sheet1-Unnamed_9
Genes (144): POLR2B OGG1 DDB1 RPA1 HNRNPA1 ERCC1 PURB RAD51D MNAT1 FANCM NHEJ1 RFC2 FANCB FANCE FANCD2 POLD4 TDG APEX1 POLE FANCG XAB2 POLR2C IGHMBP2 XPA FANCC DDB2 TP53BP1 RAD23B TOP3A GTF2H4 YBX1 RAD51C TERF2 RFC1 GTF2H2 CCNO MBD4 POT1 RAD52 PCBP1 RAD51AP1 PCNA LIG4 ERCC4 TCEA1 USP1 FANCL ATR FUBP1 ZBTB32 POLD3 LIG3 BRCA2 XRCC3 RFC4 DCLRE1C MLH3 DNTT POLL XPC RPS27A SUB1 FANCF POLD2 ERCC6 POLR2H RFC3 GTF2H3 HMGB2 RPA2 ERCC3 RAD51 FAAP24 RFC5 TREX1 TERF2IP FAAP100 BRIP1 PALB2 ATM ERCC5 RAD50 XRCC4 MUTYH NTHL1 POLR2E POLR2A TDP1 UBA52 EXO1 XRCC2 WBP11 CDK7 POLR2J RAD54L POLM XRCC6 POLR2F FEN1 MUS81 LIG1 RBMS1 MPG POLR2G POLE2 ERCC2 RPA3 POLD1 RAD54B MSH6 XRCC1 EME1 POLR2L MDC1 GTF2H1 HNRNPDL ERCC8 PURA RAD51B MRE11 SSBP1 TOP3B BLM RPA4 POLB TP53 MLH1 UBE2T BRCA1 XRCC5 FANCA H2AX POLR2I PRKDC NBN MSH2 POLR2D RAD23A HNRNPA2B1 SMUG1 POLR2K PMS2 CCNH MSH3
